Paper: PMC12613529
Gene lists read by software from the paper's tables and supplementary files (Rummagene). Names were converted to human gene symbols, whatever the organism studied; row order is not kept.

Column: 12864_2025_Article_12205.nxml-Table_1-Sequence_ID
Genes (7): COMMD8, COMMD3, COMMD10, COMMD7, COMMD4, COMMD5, COMMD2
